Gene lists read by software from the paper's tables and supplementary files (Rummagene). Names were converted to human gene symbols, whatever the organism studied; row order is not kept.

Genes (2089): VCAN, ATP13A3, CNN2, RNF170, AK4, DCTN3, TBC1D9, PGLYRP2, NFKBIL1, PRPF8, NOB1, ATP6V0B, VMA22, UTRN, TSPAN12, CASP10, ACSL5, EPB41L2, SAE1, ASAH1, TNIP3, SQSTM1, MKNK1, IGF2R, RASA2, RSAD2, PSMD4, NAGLU, CHMP5, SGK1, ZDHHC6, DCAF6, ATAD1, AGA, SNUPN, HDLBP, ACKR4, PCMTD1, ARFGEF2, BACH1, NDUFS8, KDM5C, PGAM5, TRIM22, TSC22D4, SMAD2, CTPS2, PAICS, GNG2, ZDHHC9, CD274, CCDC22, ICAM1, ATG7, SF3B1, NRP1, UBAC1, MRPS34, BROX, CYBRD1, NT5C, BLVRB, PPARD, AIMP1, KLF3, OAS2, ILRUN, RFX1, CRTAP, RPP25L, GOLGA3, CNOT6L, ZFYVE21, SCAF8, COMTD1, FURIN, TMEM50B, MOSMO, CTNNA1, SOS2, MRPS6, SREBF2, CCDC107, PPP2R5C, RPL34, METTL26, PLEC, ELMO1, METTL23, CD9, CSF3R, EEF1AKMT1, CD52, PLAC8, ACADSB, FMNL3, MTDH, NR1D2, MIMS2, PPP1R3E, STX11, NFKBIB, SUN2, ADD1, MAT2A, RRP1B, PIK3C2A, MYCBP2, BTBD1, TREX1, P3H1, TMA16, BHLHE40, PSMB9, MYG1, MFSD1, NLRP3, RNF166, TOMM40, LRRC57, PSMB10, GPD1L, RNF144B, CD300C, CALHM6, HERC6, TRAPPC4, IMP4, PRKD3, NFKBIA, NQO2, EDEM1, HCST, POLR3D, APPL1, SLC31A1, PCMT1, ITPR2, MAP2K7, LMO4, RNASEL, MT-ND6, MYSM1, AP3B1, ELOVL7, EEF1B2, TECR, MCRIP1, GPANK1, EIF3G, AP2A2, TOB2, MBOAT1, TRAF3IP3, AGPAT3, FGD4, FAM76B, MBD3, COL15A1, ARHGAP9, P4HB, CASP3, NDUFB10, OXLD1, FHIP2A, SMPD1, CSGALNACT2, APRT, METRNL, ZNHIT1, LAMTOR5, CEP83, IFI35, WDR54, NIN, RAB7B, MEF2A, CUEDC2, NOP53, LRRC8D, ZFC3H1, TPM4, TPGS1, TRAF7, CEBPB, UBE2R2, EIF3K, FAM120B, USP25, REEP1, TMEM154, EIF3D, PPIL1, P4HA1, MED13L, S100A12, ARHGAP25, PPID, MCMBP, ZNF277, FKBP4, MAP1LC3A, OSBPL11, NOLC1, C14orf119, ALOX5AP, LYAR, EIF2B2, ATP6V0D1, MX2, ATP2B4, CCND3, RGS4, PPARG, MICU2, WBP1L, TPI1, GMFB, MT-ATP6, UTP23, STX10, NCOA2, RPS11, ANKRD17, ABCE1, STRIP2, TMEM134, DMAP1, RPS8, MANBA, DBI, PNN, RNF169, SH2D6, NAP1L1, CETN2, NADK, SCIN, ACIN1, MTCP1, FNTA, CDC42BPA, PARN, MAP3K3, RCAN3, SDCCAG8, ZDHHC18, HSPD1, CCL3L1, EPB41L3, TNFSF12, PMAIP1, NAGK, TMEM11, MTMR14, PFDN2, COX5A, TRIM56, GNPDA1, TMEM156, SLC71A2, C18orf54, NFKBIZ, RBM28, STARD3NL, RAD23A, REX1BD, EHF, IFIH1, NME2, TMSB10, TNFAIP6, AFF1, UQCC6, CNRIP1, SLC5A10, RSF1, FLT3LG, C19orf12, GNG10, NFKBIE, DYNLRB1, FGD2, RPS4X, ZFHX3, GOLGA1, RPL22, SERTAD2, TRPV2, SRPK1, SLC25A3, FUCA2, LAMP1, RAD9A, RPL17-C18orf32, EIF3A, ENO1, RPP38, EZR, CREM, RNF19A, CALCOCO2, ETFB, ZCCHC8, EPHX1, FAM20C, ABCA3, TCP11L2, MOCS2, PKN2, COX4I1, NKIRAS1, BLTP3B, ATP6V1E1, DGKZ, COX6C, EVI2B, EXT1, ABCF1, HERPUD1, IL7R, VIRMA, ARL8B, POLR1H, TMEM254, S100A6, CINP, DPM2, MAP2K1, NPC1, LAPTM5, ATG16L2, GYG1, GMPS, C19orf38, CTSA, ATP6V1F, PSMD5, MCCC2, RPL10A, RBM5, COPA, EBP, NCK2, P4HA2, LRRC45, ACYP1, SAP30L, VCPKMT, DGKD, EMP3, PRKAB1, GOLGB1, PLEKHF2, VPS54, REEP3, SEC24B, VCAM1, PSMC2, UBR5, SLC25A22, C11orf68, ATF3, GCA, ESF1, JOSD1, CARD9, LAMP2, FAM151B, PTPN6, GRN, VLDLR, RHOG, SIVA1, PPA1, FYB1, ATP5MC2, RPUSD1, THAP11, MSR1, PPIG, TSLIG3C, ETHE1, P2RY14, RSPRY1, REV3L, TOR4A, FAM91A1, TRAM2, CYB561D1, AMBN, CALHM2, PQBP1, HSPE1, NFAM1, ACAA2, PRAM1, MAPK3, RAB11FIP2, SKIL, GPR108, DVL3, NDFIP2, PFKFB3, RSRP1, ACSF2, PPP1R11, HADH, DKC1, CSDE1, TNFRSF1B, PPP2R5A, GDI2, ACVRL1, PLCL2, RELB, PNISR, CTSB, PKN1, PRXL2A, POP7, RAB18, SRSF7, MYO1D, IFI44L, MLLT10, ARHGAP18, EIF3L, SRRT, WDFY1, S100A8, ZFP2, CDIPT, DMXL2, CDC50A, TUBA1B, LRP1, ACBD6, COX8A, PON2, ADGRG6, SEL1L, GOLIM4, SLC49A3, SOS1, TSPAN13, C1orf52, CYP1B1, NFKB2, PRR14L, SPCS3, FXYD6, JAK2, PDE3B, DAGLB, ATP6V1C1, RPS5, ARL5A, HYPK, DNASE1L1, PKM, UBASH3B, HK2, ZCCHC2, FIS1, ATP5PO, NOPCHAP1, GHITM, HNRNPA2B1, PARP3, CA13, UFL1, ERAP2, RFC2, ARL6IP1, DNASE2, DENND10, S100A9, EIF2S1, PINK1, CPSF3, MCUR1, FBXO9, EPB41, B9D1, DAB2, POLG, SMAD9, RPS26, SNX14, POLR2K, PHF3, NCF4, RPL6, LSM2, GNB4, SSH1, CUL3, WARS1, B3GNT5, CDA, EIF4G3, MT-ND4, SCD, IFNAR1, GPNMB, NAPRT, UBL4A, TPD52, CYP20A1, HERC1, DSC3, THEMIS2, DGUOK, NECAB3, YBX3, CENPH, SLC25A6, PPP2R2A, TMX4, DTX3, KLHL28, ZFP36, SLC16A6, CD40, RPS14, PTGR1, CNNM4, BTK, SLC36A4, NENF, BRI3, FECH, ABHD12, RABAC1, ANTXR2, MMGT1, PHYH, SLC23A2, TLE3, SLC25A1, RHBDF2, ERG28, ABR, NME1, HHEX, GALNT2, METTL1, JPT2, ATP7A, CCM2, PTPN18, KDELR3, TCTA, LACTB2, SULF1, MRPL35, AHNAK, EFR3A, HFE, CMPK2, PBXIP1, ACAT1, IFI6, ATP5F1E, XPA, RGS10, MRPL12, CPPED1, ATP5MC3, SIGLEC1, NAA38, TOR3A, PTP4A1, ARID1A, LARP4, CHP1, RETSAT, POMP, RAC3, DRAM1, GLUD1, AGPAT2, BCL7C, YPEL3, MT-ND1, ZFP36L2, LAMTOR2, AMIGO3, MDK, POLR1G, SHISA5, CCDC82, UBR2, CCL5, RASGEF1B, TNIP1, RAC2, FMC1, SPEN, MGST1, COX15, ITSN1, IVNS1ABP, RPL7, UBE2M, PEF1, RDX, KCTD6, HILPDA, NT5C2, BAD, CCDC167, IQSEC2, CXCL10, EMD, PFN1, MYD88, LBR, HSP90AA1, LITAF, KLHL21, DPP3, TGFB1, ASH1L, SMC1A, LMAN1, SEC31A, UBTD1, RASSF1, QRICH1, KPNA2, ABHD3, CIB1, CAT, GEMIN8, A4GALT, PDCD7, SPAG9, IER3, CRYL1, GEMIN7, PPFIA1, C12orf57, CLEC7A, S100A10, VPS13C, BAX, DRC12, LXN, DMAC2, H2AZ1, PAK1, ABCC5, CFLAR, TMBIM6, STAT2, GRB2, C2orf68, GM2A, SORD, MID1IP1, RASAL2, GALNT6, ECH1, MOV10, PAFAH1B3, SASH3, ANGPTL4, SMC6, SLC29A1, ADNP, ORAI3, RAB2A, PLA2G2D, PLEKHM2, SLC4A7, ADISSP, GNS, RNPEPL1, PCCB, EIF4EBP1, TMED3, MTMR6, RNF4, TMEM51, C1QB, LMNB1, LAMTOR4, PXK, PRKCE, SORL1, DHRS11, SIAH1, ITGA4, MITF, TMEM43, SPG21, MT-ND3, MLF2, PLAAT3, GALNT11, SCIMP, ACSS1, MX1, USP18, LPCAT3, DOCK4, USP24, EIF4A2, DEDD, ARMC10, TMEM147, HVCN1, TNFAIP8, PDCD6, CACYBP, HIF1A, CFD, GOLGA5, FNDC3A, ATP6V1H, CDC26, PSMA6, BMP2K, INSIG1, ADD3, LIPA, ANKRD44, BPTF, RACK1, BNIP3, NAPEPLD, ACO1, IQGAP2, SUCLG1, MT-CO2, TIMM13, STX3, CAB39L, NIT1, TIMP1, RPLP0, RPL23, ENPP1, TFRC, CLUH, STAT1, UBXN11, MROH1, PNPLA2, EEF1A1, GPX1, ASRGL1, ACTR1A, EMC9, SETX, EED, TLR2, RHOQ, H2AC20, RPS18, SH3BP5, TENT4B, A2M, RB1CC1, ABHD17B, BCAT1, TESC, GNB1, CORO1B, PAOX, DYNLL2, TBL2, NUP98, GLA, TTC3, RPP21, RPS16, ENG, CSNK1G2, TYK2, XTBD1, PPIP5K2, TBPL1, TKT, GLTP, TNFSF10, CTCF, RXRA, MVP, RBKS, AP1S3, HAAO, TAF1D, APOBEC3B, RPS3A, SPP1, IDO1, STXBP1, LARP4B, ACTG1, POLM, NECAP1, HYCC2, CHID1, MRTFB, SCRG1, CD14, KLF5, B3GALT4, RPL5, STX12, PPBP, AGAP3, SSBP3, MRPS18B, CFAP298, MAF, LANCL1, ERLIN2, GGA2, ACOX1, SVIL, PLXND1, ZC3H7A, SCAP, ATP5F1D, COPG2, BOLA1, CANT1, DESI1, FABP3, CASP8, SPART, AGO3, RPL35, ATE1, MYH9, COX7A2, NAGA, AHR, RANBP10, SLC48A1, COX7A2L, EIPR1, CLCN5, BYSL, AVL9, HYI, CLIC4, ARV1, PIGP, SSR1, FOLR1, EVI5, DNAJC5, NSD3, ATF6, KIDINS220, PLEKHA4, MDM4, ECD, IFITM3, GOLT1B, HK3, FUT8, SOX4, LRRFIP2, LGALS3, DUS2, CD53, ATPAF2, TAPBPL, ARRDC1, RASGRP1, H2AJ, SSR2, EMC6, RTCB, ARG2, PGM2, FBXL3, HNRNPAB, PPP3CC, PYGL, MIB1, UQCRC1, FBXO6, RGCC, ADSS2, FAM177A1, CNPY3, MAD2L2, PAF1, SPSB2, RASA1, SNW1, PRNP, UPF3B, PPIL4, RNF213, CPNE1, AKAP9, KIAA0513, KYAT3, AMPD3, LGALS1, RABGGTB, NGLY1, NAXE, ETV6, DNAJC24, RPL10, MESD, PLIN3, SHTN1, LRRC59, H3-3A, VPS26C, MGMT, SGPP1, IL10RB, RHBDD1, TMOD3, CAMK2G, SNX6, FAM162A, EXOSC9, PSMA7, GOLGA4, STX6, LGALS3BP, PTGR3, TM2D3, RPSA, EIF4E, ACAA1, OTUD4, ANKHD1, TPST1, TCP1, PLEKHA2, TSPAN31, LCORL, LRCH4, NTN4, ZDHHC20, TM6SF1, NUDT14, RAB11B, MON1B, H6PD, MRPS12, IFNGR2, ERGIC1, SLC46A3, DPYD, HCLS1, FAM8A1, CDS2, FLOT1, ARFGAP3, ARHGAP1, KLHL24, RPRD2, ARPC5, RTCA, NAE1, TNFRSF21, ERP29, ITPRIPL2, IRAK3, PSMA5, NUP37, FUNDC1, MRPL41, COG3, ABHD2, JMJD6, IFIT2, RAB32, IRF8, RPL8, ISG20, RBL2, OGFRL1, FCN1, AGO2, POFUT2, PET100, EMILIN2, MGAT4A, PML, BAK1, PSMD7, CTSD, SLC41A2, UBP1, DDX21, ENDOG, PNP, MT-CO3, FBXO39, TMEM70, MYL6, ALAS1, RO60, NIPAL3, KAT8, PPP4R2, SLC39A8, AKT2, SLC8A1, CAPN1, NEU1, PLGRKT, TBC1D10B, CAST, DHRS1, PON1, AKAP7, COA6, EMG1, CAMTA2, OTULINL, PCBD1, DCAF13, CEP350, GPR171, ATXN7L3B, TBL1XR1, ANKRD28, SYNJ2BP, MRPL11, IRF7, IL1A, ETV3, ANG, HSPA13, TSPO, CBR3, USF1, PGK1, RETREG1, PLD3, CERT1, POLR1F, EXOC1, WASL, NUB1, TRUB2, RNF115, RUFY1, NUPR1, MT-ND4L, RNASEH2A, DCTN6, CSTB, MGST3, RPS9, GNPTAB, ICAM2, IL23A, RNF126, ITM2B, DYNC1I1, SMARCA2, VWA5A, CA14, SAP30, EEF2, ROCK1, RBM12B, PPT1, DDHD1, SKI, RMP64, BCAP31, CYP7A1, SLBP, PLAUR, CRYBG3, NOL4L, PNRC1, SYNE2, UPP1, CUX1, NECAP2, CHMP7, MCRIP2, LAMTOR3, IFIT5, TRIM59, EEF2K, RNPC3, NDUFV3, NOTCH2, SEMA4D, TSEN34, CD82, PFKP, FUS, NAMPT, ZNF148, RENBP, SLC43A2, CFP, EEIG2, SRP14, BMF, STARD3, EDEM3, ACSL4, TPMT, MT-ND2, APBB1IP, TXNDC16, MGLL, BDKRB2, SMAD4, FKBP11, MRPL28, CFAP36, NDUFV1, POLR2B, PTBP3, EBPL, NIBAN2, LSM4, LPL, GPR18, MARCKS, ST3GAL6, TCF7L1, FCN2, PSMD3, MGA, SRXN1, IFRD1, GALK2, PLEK, EPC1, SLC1A3, SEC23B, PPP1R15B, TSC22D3, PSAP, TMEM86A, N4BP1, CXCR4, FCGR1A, ZFP36L1, EXOC4, RPS6KA3, EFL1, BIRC3, TRMT112, ITGA2B, AGTRAP, HDAC5, EIF3H, KIF1B, ATP6V0A1, CMBL, RUVBL1, DDX18, SS18L2, CYB561D2, ABI1, SLC12A6, RPL27, SLC26A6, ACP2, CD163, CAMK1, CD48, ATP6V1B2, PAXX, PSMA2, CSRP1, C5AR1, ENKUR, CCRL2, HK1, CYFIP2, EPS15, SLC35F5, ARRB2, MSN, APPL2, IRAG2, COP1, CLEC5A, FOXS1, PGD, GLIPR1, KRCC1, MREG, SUSD6, EDEM2, ARFIP1, CIAO2B, COQ10B, CCR1, STK17B, HACL1, ENTPD7, LAS1L, CITED2, ZNF322, SUN1, GALK1, CD302, CIDEB, PNPT1, TSPAN14, HMOX1, ELK1, TMEM223, BRD3, YME1L1, CASP1, LMNA, ADORA2A, TPST2, SLC11A2, RIN3, NFKBID, PGP, MT-ND5, DDX6, GAS7, SP3, ITGB2, NCF2, CALR, EHD1, ABCA1, TMEM245, LAPTM4A, ELL, PRDX2, IMMP1L, UQCRC2, AGPS, CYBB, HIBADH, GLB1, FEM1C, PLD1, SRGAP1, FYCO1, ATP2A2, NFE2L2, MTSS1, USP10, RNPEP, SDHB, ACOD1, ZBTB38, CHD3, ZNF622, BID, PRKCSH, PYCARD, SPAG8, MT-CYB, UBXN6, MFSD11, ELL2, FCHO2, MIIP, CEP20, PIK3AP1, TNIK, NAAA, PLEKHO2, TASL, FOXO3, HSPA9, ZEB2, ACSL1, NCLN, OGFOD3, GPX4, POLR1D, RASSF4, CD99, PAQR8, AAMP, CYB5A, SLC6A6, RNASEH2C, DDX39B, HPCAL1, RHOC, FAM50A, PDE12, DOHH, TAF7, HDAC2, BTBD6, ACP1, SGSH, MPG, TRNT1, UBTF, IFT25, MEF2D, PSMC4, PDLIM5, FAM111B, LYST, NDUFS2, KHNYN, PGRMC2, CHORDC1, TMEM65, HSBP1, PHACTR2, GCLM, PDCD4, CDKN1B, DNAJC1, GALNT10, MYO1F, STING1, CHD9, CD37, TGFBR1, RPL23A, SLC39A10, NBR1, SMPD2, MAFG, SMC4, PIP4K2A, SLC25A24, RPS3, APC, TLR3, TSHZ1, CIRSR, TXNRD1, UNC45B, SH3GLB2, CARD6, TRIB1, SYNE3, SLC4A2, WDR44, HACL2, TAP1, CDK18, HNRNPA1, NDUFAF2, SNAPC1, RNF38, POR, RIGI, MOSPD1, UGP2, HBS1L, DPH3, S100A4, CYP4V2, ZC3H6, PRKAB2, SURF4, HNRNPD, RMND5A, IQGAP1, RPL36AL, UBE4A, LPIN2, SART1, CYLD, TSSK4, B2M, CLN8, CAPZB, MED31, TGFA, MDFIC, TGIF2-RAB5IF, ENY2, TNFSF13B, PLCL1, FGR, OXR1, PEX26, TRAFD1, LONRF3, RNF217, STRBP, COLEC12, YY1, CALM2, SMARCC2, SLC2A5, IL18, LTO1, GSR, GUCY1B1, JDP2, XPC, DNAJA1, INPP5F, SLC25A5, GTF2I, ZNF75D, TMED5, YWHAQ, COMMD5, TRIM8, BAG1, PTPRJ, AGFG1, HSPH1, STAG2, L3MBTL2, NELFE, S100A2, PLA2G7, PRDX4, ETV7, PSMA3, ASAP1, VEGFA, RILPL2, WARS2, PSMB3, YBEY, ZC3H12C, BAZ1A, RELL1, FAS, CTSH, PIM3, CCDC50, PIK3CB, LDB1, PLXNC1, MKKS, PIK3IP1, CSPP1, FKBP15, ZFYVE16, HDAC1, AVPI1, FBXO32, SDC4, CORO1A, SSR4, TTF2, RGS19, LONP2, CST3, PGAP1, EPSTI1, JUP, NKTR, ZNF787, PPP1R35, PIEZO1, TLE5, HSD17B4, EEF1D, ARPC1B, EVL, B3GNT3, KDELR1, CAMK2D, BIN2, TP53INP1, TLNRD1, TBC1D9B, CD151, CXCL2, DPY19L3, DHX58, RABGAP1L, TRAK1, EIF2A, NCOA4, ZC3H12A, UNC119, HACD4, ITGB5, TRAPPC5, CYBA, MED11, PTTG1IP, PSMA4, SSBP4, BLVRA, NDUFS5, RPS6KA5, SRA1, CD33, DARS1, NUDT2, KMO, NDUFB11, SAMD9, ST6GAL1, RAF1, TWF1, BST2, ESD, PARP9, CCDC32, MINK1, RNF114, CEBPD, C3orf38, ACOT13, MYO9B, RAC1, BCAT2, KARS1, CD68, CCDC85B, PRR5, NDUFS3, SH3BGRL3, KIAA0930, RARA, NDUFS7, NAA10, CIART, TMBIM1, NUDC, C1orf122, ADGRE5, HERC2, CKS1B, ZNF217, TGFBR2, CRTC3, OXA1L, IL27, DYM, CDKN2AIP, TLK2, ACAT2, FZD4, RPS6, CHCHD10, LNPEP, MSH2, ING2, DNAI3, NIT2, S100A13, DALRD3, FCER1G, SLC43A3, TRIM24, PADI2, PSMF1, CTSZ, GPI, DENND2A, RIMOC1, SLC11A1, GRK5, GNAI2, PPM1J, ANKRD66, GNG11, NMT1, AP1G1, PICALM, SPINT2, GPR180, NDEL1, MBP, OLFM1, ARG1, TLN1, STIP1, NAT9, VAPB, TERF2IP, ARF5, ARID1B, FUOM, SMPDL3A, GSDMD, NBN, CLEC11A, HAPSTR1, TNFAIP2, FXR1, ZNF706, ANXA1, NOL10, RAMP2, WDR45, SLC17A9, CD47, SRP19, HADHB, TWF2, MANF, ALCAM, P2RX7, HSPA8, BCL2A1, GGH, ZNF800, RPL19, APH1A, CREB3L2, MAPK1, PARP12, AHSA1, ANTKMT, CXXC1, EXOC6B, FCGRT, PUM2, DHX29, MBTPS1, RNF121, RBM8A, CDC5L, MRPS25, YIPF4, ZNF580, NUCKS1, PRP4K, EPCAM, RAB20, CNNM3, CACUL1, TST, UBL3, PARM1, MMP14, WNK1, S100A11, WDR91, HIPK1, IFIT1, TMEM47, EDN1, ZNF618, MAIP1, SEC61G, CRLF3, SLC25A28, STAG1, SLC25A33, MRPL10, UBE2J1, RPS7, LRP6, PYCR3, UCP2, PTGES, EPRS1, SPRED1, REEP5, HSPB6, ITCH, ISYNA1, PSIP1, ARSG, KMT2C, XBP1, NNT, SIPA1, GAPVD1, BAG2, ETS2, EIF1, FAM149A, JOSD2, GPR84, SMC2, ZKSCAN1, DDIT3, SNRPD1, ARHGAP31, OGFR, WDR81, PDE4B, NEK6, TRIM38, EIF4EBP2, PLEKHA3, CNDP2, RPL11, CEP63, ZBED1, KPNB1, SF3A1, LONRF1, MAP3K1, DERL1, DUSP2, ALDH2, TIMM8B, STIM1, RAB9A, PAFAH1B1, DOCK10, SCP2, CSF1R, GLIS3, ABHD17A, TMEM141, NKG7, NQO1, CD81, CASP7, ACAP2, SERTAD1, GLRX2, HBP1, UBQLN1, YIPF6, FAIM, CLTC, SPRING1, HNMT, MAZ, UBR1, MAPKAPK3, EIF3F, KLF13, HCK, HMG20B, NFYC, ELF2, BPNT1, NPLOC4, SDE2, TNFAIP3, HLA-DRA, PRKAA1, PHF11, MED10, SOD2, PELP1, USF2, HMGB2, TRPM7, EWSR1, MEA1, RECQL, PRDX5, ITGB1BP1, SMIM3, RNF123, IL1RAP, DLGAP5, RNASEK, MNDA, DLGAP4, UQCC5, AHCY, UBE2S, GSN, MANEA, HEXIM2, SHFL, DCBLD2, MICAL1, UGGT1, PARP11, CEP170, HS6ST1, TCF4, LMBRD1, ITIH5, AAGAB, IER5L, WTAP, ECHS1, CGAS, FDFT1, HAUS1, TRIM25, RPL27A, TASOR, COTL1, MBNL3, DUSP28, PDS5B, LY96, STXBP2, AEBP2, ITGAM, MTCH1, EMC7, SNX9, DAXX, ARHGAP45, KMT2E, NCF1, GRK2, ANAPC16, TRIP11, ID2, PRPF40A, ABCB10, PSMB4, DDA1, RTRAF, TMEM160, HSD17B8, CKAP5, GGNBP2, GNAQ, CDK13, RAB7A, ACP4, PANK3, ATP1B1, NR3C1, C1QA, TAOK2, CD86, CCNL1, ESYT2, GLIPR2, CYCS, CPD, TIPE2, NUDT3, RPL37, RPL7A, TRAF3, SLC25A17, PARP4, NSMCE1, NRP2, PSMB2, NPC2, STK40, ADM, AHCTF1, DPP7, ACER3, HPS4, EML4, RRAS, MAT2B, RASSF2, B3GNT2, PPP1R18, UBQLN2, FAM32A, AOAH, WDR1, GNA15, CISD2, RPS15, RNF149, PSMD2, GLT8D1, RAB21, SYAP1, CTSF, PI4KA, EHD4, DCXR, TIMP2, GAPDH, CCDC28A, ATOSA, PDXK, PARP14, CCDC142, SLC7A11, TMEM243, B9D2, EIF4A1, YIF1A, MARK2, RAB11FIP4, SOCS3, TOR1AIP1, VCPIP1, MED24, NR2F6, HMGN2, LTA4H, CCPG1, MRAS, USP15, MBIP, SLC16A3, HCFC1R1, CTBP2, MIA3, TLR8, PPFIA3, DDX60, DCTN2, IPO7, MOB4, RIOK3, OXCT1, HSH2D, CHURC1, MPP1, NDRG1, SETD2, VCP, XPO7, OSBPL1A, CEP44, SP110, SPSB3, IPMK, WAS, GBP2, SRSF5, NIPSNAP2, DOCK2, IK, HAX1, TMEM167B, IGSF6, ZCWPW1, EHBP1L1, FLI1, CRYBG1, STXBP5, ASPH, GOLM1, SNX10, STX4, TMEM205, SLF2, LYZ, ARID4A, PSMB8, PRDX6, PSMB7, PKIB, DDX17, HES4, C2CD5, MKNK2, RDH14, CTTNBP2NL, IRAK2, SH3GLB1, AKR7A2, SLAMF7, MORC3, TNFRSF1A, ARRDC4, CYTIP, FBXL5, KMT5B, IDH3G, PTPN12, RHOA, TMEM92, ISG15, SECISBP2, SAT1, SEC14L1, PLAC9, TDRD7, MRPL17, CD80, RPS20, NPTN, ARRB1, HERC5, CREBRF, CNP, QPCT, LIMK1, MBNL1, CLASP2, TMEM59, TANK, IFI44, PIK3R1, IQSEC1, DYNLT3, VASP, GNB5, OGFOD2, BBS4, SNX8, STAT5B, SEMA7A, TRIM14, RPAP2, ATAD2, TSPAN2, GMFG, UBR3, SMIM14, ENPP4, ANKRD11, ADGRG3, UNC93B1, SLK, ANKRD50, ATP2B1, AOPEP, WASHC4, UBTD2, ATP6V0C, WASF2, CXCL8, RNF135, TAPBP, TENT5A, EIF3E, FNBP1, GSTK1, RPL32, TDG, STOM, DBNDD2, RSBN1L, TNRC6B, UBE2L6, PLBD2, SLC46A2, SERPINB1, PLXDC2, CHPT1, GOLM2, CLEC2B, TFEC, TUBB2B, PSME1, ZNF444, MAX, ANKFY1, NECTIN2, SRGN, SLC50A1, RBBP7, CCNG1, TMEM131L, ELOVL5, UBAP2, HSD17B14, COXFA4L3, ZC3HAV1, SESN3, CHCHD4, DTX3L, MAN1A1, COPS2, ACO2, ACTN4, CYP27B1, STEAP3, SLC45A3, RNF167, DRAM2, NMI, ZNFX1, IRF1, PLP2, COQ2, SRP68, ZNF251, VDAC3, TRMT6, TXNIP, MRPL39, RBM18, RNASEH2B, RBM19, OGA, ERI1, VIM, NUCB1, SNAP23, STK16, PSMD14, NUBP2, TFG
Column: pnas.2201288119.sd03.xlsx-Sheet1-Unnamed_28

Genes (1463): MSR1, GSN, CD302, SELENOF, ACAA1, S100A11, STX11, PAFAH1B3, GLUD1, MGAT4A, ANTKMT, RPL19, MEF2A, HMGN3, RAB8A, IFI44, ANXA1, ADGRG3, NUCKS1, RABAC1, LGALS3, ST3GAL6, MYH9, PGAP1, FAM120B, SMAD2, MDK, LMBRD1, BHLHE40, TSR1, DNASE1L1, ILRUN, DEDD, METTL1, RPL5, SLC45A3, RPS6KA3, APIP, EIF1, TMEM65, UBTD1, C9orf85, SNAPC1, CD52, TRAPPC5, HYPK, S100A2, TMEM92, CYCS, ABHD17B, APBB1IP, LYZ, FUNDC1, YIF1A, UBXN6, NOXO1, HSD3B7, BAG3, EPHX1, CDC26, CSNK2A2, TBPL1, TBL1XR1, MED11, SEC11A, S100A13, DTX3, EIF3G, KIN, PSMF1, RTCB, PKM, IL10RA, SEMA7A, RAB21, DDX6, HOOK2, VASP, HERC6, TXNDC16, MCRIP1, VCAM1, AK4, NTHL1, CUEDC2, POP7, PSMB8, UXT, FUOM, UQCRC2, CD9, FKBP11, PRPF8, BIRC3, RHOA, CSF1R, ANKRD33B, SEMA4D, LPL, RPS4X, NBR1, PSMA3, RNF213, GLIS3, SLC25A3, CIDEB, CAMK2G, ALDH2, CDC42EP3, ABHD4, IK, DOCK2, SPCS3, ATP6V0C, FCHSD2, NPTN, UNC93B1, BCL2A1, FYN, CTSB, FIS1, OCSTAMP, TAP1, SEC61G, SLC6A9, BAG1, UBXN1, LRRC59, NPC1, RDX, PICALM, SGK1, AP3S2, COPG2, EIF3D, ROCK1, MARCO, LPGAT1, TNFSF13B, EIF2A, CSF3R, CCR1, RPL23A, TRIB1, ZNF827, RGS19, FOLR1, RPL27, H2AC20, RPL10, TNFRSF1A, SLC23A2, STAT2, MRPL28, DYNC1I1, RPS13, C2, RASGEF1B, STXBP1, PSMA5, H3-3A, RIGI, PSMB10, HSPE1, ANGPTL4, HK3, MBNL2, ANKRD66, CD163, ISOC1, EIF4A1, RPL11, ACSL5, NFKBIA, USP8, AHNAK, LAPTM4A, U2AF1, TLR8, PDIA4, GPR137B, NAA10, SETDB2, NCK1, IFI35, RAP2B, DOK3, PLAUR, GPD1L, EIF3F, RALY, PPP1R18, CNDP2, PEA15, EPB41L3, HK1, RNH1, CD14, MED6, SCPEP1, C1QC, SOX4, PIK3IP1, IL1RAP, PLEK, ISG15, ENTPD7, CTSD, ARFIP1, TNIP1, AKAP7, RNASEK, DUT, UQCC5, SRSF7, PSMB9, BPNT1, PGRMC2, PLBD2, RPS28, ATP2A2, TOR4A, DYNLT3, LONP2, AGPAT2, FGD4, BMP2K, CTPS2, ARSG, CLEC7A, EFR3A, RPLP0, RACK1, CTSH, HPCAL1, EGR2, TIMP1, TNFAIP6, IRS1, STEAP3, ZBTB7A, MT-ATP6, PGP, CHPT1, HYOU1, PSMD1, MOV10, NUPR1, CARD19, SIGLEC1, IVNS1ABP, RAB5C, TIMM8B, PML, RMP64, STIP1, ARRDC4, BNIP3, CBLL1, POGLUT3, B2M, CNP, PLP2, EIF2B2, CDC42BPA, PDE4B, IDH3G, NAP1L1, MYO1D, STX12, CBR3, C12orf57, ETS2, P4HA1, PFKFB3, FCGR1A, LIPA, CEP44, ACP4, PGD, BLZF1, ITIH5, MYG1, GMFG, TBC1D20, DCXR, RPS6KA1, HIF1A, SLBP, PRAM1, HIGD2A, JOSD2, CGGBP1, ZNF251, HYI, ARL4C, KARS1, HAAO, NIN, DDIT3, RELL1, PSAP, POLR2K, YY1, HPF1, SMPDL3A, ACTG1, PTPN6, LCN2, RNASEH2C, NDUFS7, DNASE2, ITGB5, HSPA5, B3GNT5, TPM4, HMGB2, NQO1, AVPI1, TGFBR2, ANXA4, FNTA, EMILIN2, SNAP23, MT-ND6, FOXS1, PLAC9, NR3C1, SRP19, CYBA, SPRED1, SNU13, RAD23A, ATP5PO, S100A12, CEBPG, PPP3CC, SMARCA2, C5AR1, RCAN3, RPL22, MAP2K1, DHRS11, COXFA4L3, COMTD1, TMEM156, BST2, EPS15, CASP3, ZFC3H1, OGFOD1, LAMP1, CAMK1, TIMP2, EMD, MBNL3, DPY19L3, ZFP36L2, ATAD1, ZNF277, VCPKMT, MRPS25, PARP14, SMPD1, METTL23, ABCA1, EZR, TGIF2-RAB5IF, IL27, TRAF3, MAF, SMPDL3B, MDH2, COL15A1, RNF149, PLA2G2D, PSMD5, POMP, EIF4E, FBXL5, IKBIP, FNBP1, SRGN, FGD2, RPS3, PTPN18, TBCA, FCN2, OXA1L, COQ2, ARF5, BCAT2, RASA1, HS6ST1, DHX58, PARM1, FH, SLK, EIF4A2, LMAN1, OGA, ECHS1, PELP1, PLEKHA4, FXYD6, MAIP1, PHF11, RPL23, CAMK2D, ODC1, CREG1, RPS15, FCN1, NDUFS3, HACD2, MPI, PIK3AP1, CD37, PPM1J, P2RY14, ENG, GABARAP, MRPL41, IQSEC1, RTF1, NCK2, PSMB7, RPS14, SMPD2, RNASEH2B, LCORL, RPL7L1, PANK3, CDIPT, RNF135, ERG28, CD81, ISG20, APC, RSAD2, PGM2, WTAP, ABHD17A, OSTM1, NUS1, RHBDF2, USE1, TNFAIP2, FHL3, WDR1, HMG20B, UNC119, HMOX1, SAP30L, DUS2, UBL3, TNIP3, STIM1, YPEL3, SLC49A3, GABARAPL2, ADCY4, OSBPL11, CCNL1, MT-ND5, SNX8, PDCD4, NDUFS8, CAMTA2, NKIRAS1, CD44, ANKRD12, RTRAF, DDX21, TAF7, SQSTM1, CHP1, ANAPC16, NSMCE1, NFKB2, CHD3, PPA1, ELOVL7, EPC1, CCDC85B, RPS6, TMEM11, YIPF3, IFI44L, ABCC5, SPTBN1, COTL1, SSH1, PLXDC2, MT-ND3, EPAS1, ZCWPW1, TUBB2B, DUSP6, SYNE2, UBE2L6, CITED2, SRRM2, U2SURP, ITGAM, GOLGA4, PLAAT3, PPARG, VCAN, UBB, TIPE2, ACOD1, GM2A, C3, AOAH, S100A6, CMPK2, LGALS3BP, B3GNT2, PSMD2, RPL34, DMXL2, TMBIM6, MAP3K3, CISD2, SMC6, TMEM51, GLT8D1, GCA, SCRG1, IRF1, NUB1, COX4I1, ANG, CHD9, GYG1, PLIN3, IL18, NECAP2, TASL, VDAC3, GPR180, SMOX, RPL8, PDCD6, TMOD3, ESRRA, ANXA2, PTBP3, NCOA4, RUFY1, TOR1AIP1, UQCRC1, RGCC, TREX1, ARPC5, CD68, ARL6IP1, MTCH1, GRK5, TRIM24, CTSC, PLA2G7, GALK1, IER5L, LFNG, IDO1, AMBN, MEA1, ZNF326, TAOK2, ERH, NEU1, NOP53, CYBB, SCIN, HACL1, DDX39B, LBR, PSMD13, MIMS2, PADI2, TXNDC17, RAN, CFLAR, CXCR4, PDE3B, ITPR2, PSMA4, PRELID1, HSD17B8, NAGLU, SH2D6, FAM177A1, SGPP1, CASP10, CAPZA2, UBE4A, CXCL2, STAT5B, RPL32, SLC25A24, RAB11FIP4, IFRD1, HACD4, SMC1A, TGFB1, GPX1, SEC11C, PPP1R13B, USP5, PARP9, ACOX1, SLC11A2, ALG13, CACUL1, PSMC6, KDELR1, PELO, MAD2L2, DOCK4, DDHD1, S100A9, HNMT, REEP3, UPP1, PSME1, COX5A, SSR2, NPEPPS, IFIT5, ZNFX1, GIMAP8, RNF170, IL7R, AAGAB, RAC3, CD48, IAH1, ING2, PNPT1, CSGALNACT2, AGTRAP, ERAP2, EMC9, PDCD1LG2, ZFAND5, STX4, PSMB2, EHD4, S100A10, TXNRD1, RPL27A, CD86, CTSF, HSD11B1L, KAT8, ATP2A3, PDIA3, ABHD6, RSRP1, HDAC5, NOTCH2, CKS1B, NDUFV1, NMI, ATF5, CIRSR, SLC31A1, B9D1, CTSZ, LMNA, TTC3, EEF2, TNRC6B, PNP, RPL21, RAB7B, SLC25A20, RPS12, TRAF3IP3, MT-ND2, TRIM22, HCLS1, TXNIP, TYK2, TNFRSF1B, BAK1, KPNB1, RFFL, ISYNA1, DPP3, BMP1, USP18, PIGK, SLC6A6, SS18L2, PINK1, EHF, THYN1, SUGT1, IRF2, ESD, CAST, CCDC82, PRDX6, FBXO39, LSM2, ASAP1, UNC45B, MPP1, KRTCAP2, PYCARD, RNF169, XRN2, IER3, CARHSP1, GGH, RPS20, HSPB6, PTPN1, DOCK10, CYB5A, RELB, CD274, SPEN, RNF123, TMEM59, SHISA5, MGMT, PPP4R2, TMEM50A, NT5C, STK4, CD53, MT-CO3, FTL, GMPS, CCDC50, MED31, CYSLTR2, PARP3, YIPF6, DYNLRB1, ADGRG6, MVP, HADHB, MAFG, PCBP2, INSIG1, SPTLC2, OXCT1, TMBIM1, BAD, GTF2F2, IDUA, RAD9A, DESI1, NQO2, SLC16A3, WAS, TNFSF12, CAVIN1, TFEC, ATOX1, PCBD1, GDE1, DDA1, NFKBIL1, PGAM5, ARL2BP, STX3, ARHGAP9, EEF1D, IFITM3, RGS4, CNOT6L, MT-ND1, ADD1, UBXN11, KLF3, GPR108, PTGR1, ERP29, CKB, RPS9, APPL1, ACAT2, SAMD9, SNX11, CTNNA1, CRLF3, SPINT2, ABCB10, FAM111B, PHYH, TMED5, IFNAR1, ARG1, ALAS1, NDUFAF8, RPL6, COX8A, NAAA, GCLM, TWF1, EEF1B2, CGAS, PRDX2, SLC31A2, RNF114, HTATIP2, IRF3, TENT4B, ARPC3, ARRB2, RAB32, RASSF2, NOB1, PPP2R5C, XPR1, RPS7, ZDHHC9, RASAL2, ENPP1, HSBP1, TNFAIP3, SPTLC1, JAK1, TMEM50B, GNPTAB, MGST1, ITCH, AUP1, LAMTOR2, PNRC1, TSEN34, ACAA2, RPS11, MCCC2, CARD9, NPLOC4, RPS3A, MOB4, MOB1A, FKBP4, LYN, PMAIP1, CHMP5, PSMD11, UNC50, HCFC1R1, S100A8, ITGAV, SCIMP, RNF2, MX2, TUBA1B, KIAA0513, PPIG, UBE2R2, GLIPR2, FAIM, YBEY, RARA, BECN1, ZBED1, ACSF2, FCER1G, IFT25, LXN, DMAP1, ARHGDIB, MXD1, PTGES, CYP20A1, AGTPBP1, APRT, TSSK4, ADISSP, RPS8, GSTK1, ATP6V1E1, TOB2, DBNDD2, WBP1L, AGPS, TIMM13, GTF2I, IRF7, N4BP1, ALCAM, EBP, ATP13A3, GOLGB1, NPC2, CALM2, SLC12A7, LYST, PSMC3, PSMC4, PLEC, CAPN1, TNFSF10, PPP2R5A, PTDSS1, HNRNPA2B1, LAMP2, ABCE1, SEMA4A, TPST2, HHEX, EML4, GPR18, GSR, CXCL8, PRR5, GNB5, NFKBIZ, HSH2D, ACTR10, CYP7A1, POR, EMC6, PSMD12, CIRBP, TM6SF1, SAT1, TPT1, UBASH3B, SSR4, TPGS1, MKNK1, DAB2, COX15, GUCY1B1, REEP1, KMT2E, RPS18, MYO1F, EBPL, ALOX5AP, WARS2, POLR1H, SUSD6, IL10RB, RPS23, SPART, TMEM245, DDX17, SLC2A5, MESD, BTK, PRKD3, YBX3, AGFG1, PKN1, MX1, MRPL10, TMEM223, VPS13C, SLMAP, EIF3H, SUCLG1, SLC2A13, DYNLT1, HPS4, DPH3, SEC31A, ZCCHC2, DALRD3, PIM3, GDI2, SDHB, SPRING1, PHB1, STARD3NL, RIN3, NUP98, DYNLL2, CFP, ZNF75D, NDUFB10, AKR7A2, CAPZB, AHCTF1, TKT, EEF1AKMT1, ZNF322, TMED10, RAB11B, LGALS1, RRAS, RO60, PARP11, PNISR, FURIN, WDR45, DAPK1, PSMC2, ST6GAL1, OSBPL8, TNFSF9, CEBPZOS, SMAP2, SERPINB1, RPL35, ENO1, SURF4, ETHE1, SLC3A2, IRAG2, SLC25A33, CSTB, SLC16A6, ARRB1, TCF25, B9D2, SORL1, RPL37, KLF13, BPNT2, LAPTM5, PGK1, OSBPL9, ITM2B, TSC22D4, CNIH4, EPN1, SLC17A9, SUN2, MAZ, EMG1, CASP8, SNX10, TAF1D, MCM10, ZNF512B, STXBP3, MRPS34, RPS10, TRIM25, CALHM6, GPCPD1, STAT1, MRPS33, PCMT1, ILK, PNN, ACAT1, SLC7A11, CYLD, RSBN1L, SPP1, STUB1, GOLM1, RAB2B, CEBPD, LSM4, GPAT4, OGFOD2, SLC71A2, CCL5, CLEC2B, SF3B6, ATP6V1G3, NFKBIE, PKIB, CFD, PPFIA3, ARFGAP3, RASGRP1, SAP30, SLC26A6, SRGAP1, GNG11, RPS16, ZEB2, ARHGAP25, PNKD, ALKBH7, NCOR1, RPS26, ADGRE1, PFKP, VEGFA, MMP14, DENND2A, PARP12, HINT1, PGLS, ADGRE5, IFIT2, MARCKS, OLFM1, IFIH1, TAPBPL, NAMPT, FEZ2, DUOX2, CYP4V2, SNAPIN, SELENOH, RASSF4, MT-ND4L, IQSEC2, ABHD2, ZFAND2A, MRPL47, KDELR3, SOD2, RFTN1, ZC3H12A, MAP3K1, ITGA4, EHD1, CCDC32, TM2D3, RPL7A, MT-CYB, MORC3, CDV3, SRXN1, MRPL17, DAAM1, ZNF580, MANF, ATP5F1E, PSMA6, NUDC, VCP, EIF2S1, BCL7C, NME2, MSN, FKBP2, ZNF648, MBNL1, HNRNPAB, PPBP, PSENEN, MTRES1, POLR1D, PFDN2, ID2, SPTSSA, ACSL1, CPNE1, MXD3, ATP2B1, LY96, ATP6V1B2, ICAM1, HVCN1, UBQLN1, TESC, HCK, ZNF622, ACACA, RPP25L, SVIL, CIB1, FAM20C, ATF6, ARHGEF10L, MITF, SSBP3, PRKAR1A, STOML1, ACP1, INTS1, GGNBP2, IMP4, COMMD5, DNAJC24, NIPSNAP2, EMP3, RGS10, MYL6, BRI3, CINP, AOPEP, NCLN, A2M, VIM, ATAD2, CYP27B1, SLC25A5, NCF2, REEP5, SLC25A28, DSC3, SDCCAG8, SLC5A10, TLN1, RPN2, AHCY, DMAC2, RPL7, ARG2, PSMA2, ATP6V1F, COQ10B, NOL10, QPCT, SPI1, GAPVD1, TANK, GHITM, SOD1, AIMP1, OGFRL1, SOCS3, STARD3, CPPED1, NAXE, EIF3E, ECD, NKTR, EPB41L2, STAG2, PAXX, EVI5, SETX, GLIPR1, PIK3R1, RNF166, EPSTI1, HLA-DRA, LONRF3, RHOC, CANX, VPS26C, RNASEH2A, IFI6, TNFAIP8, SORD, PLXNC1, CEBPB, HSPD1, CORO1B, SDC4, ETV3, COL4A2, ACP2, CLEC5A, UBE2E1, EVI2B, CLUH, ITGB2, ARID1A, CDC5L, TAPBP, GBP2, EIF3K, TECR, TSLIG3C, ARMC10, NAT9, MCUB, RB1CC1, GSK3B, CUX1, OAS2, PRDX5, ZNF703, PRKAB2, ACSL4, EPCAM, POLR2F, THEMIS2, HIP1R, NT5C2, SREBF1, TMEM141, ZFAND2B, CALR, TERF2IP, RPS5, CA13, SH3BGRL3, C19orf38, COPS2, MAMDC2, CD47, UBE2S, ASAH1, ATP2B4, EEPD1, B4GALNT1, TNIK, LEPROT, CRYL1, OTULINL, FAM149A, SLIRP, MANBA, FAM32A, MPG, EIF3L, PTP4A1, EDN1, EDEM1, PIGP, COX6A1, RAC2, KPNA2, TBC1D9, PSMD14, MID1IP1, TWF2, SAE1, FNDC3A, MT-CO2, FOS, DUSP2, CNNM4, NIBAN1, MT-ND4, NDFIP2, SLC39A10, IFIT1, HERC5, SESN3, PDLIM7, RHOG, CD82, DGKD, MAT2B, KHDRBS1, FXR1, UCP2, IL23A, BPTF, NAPRT, GNAI2, SNX9, LNPEP, XTBD1, SSBP4, CCDC167, HDAC1, PSPC1, PIK3CB, SREBF2, PLAC8, RPL36AL, TCP11L2, PTTG1IP, BMF, TMEM205, FLI1, AP2S1, RBM19, PLEKHO2, SERBP1, SETD4, MAX, FZD4, ARL5A, CHMP7, B3GNT3, CST3, DCTN2, NCF1, C1orf122, VPS28, ATXN7L3B, TSC22D3, PLAU, CHURC1, CD40, NMT1, CCT2, UGCG, HCST, STRBP, TMEM9B, TET2, NADK, PQBP1, C1R, DTX3L, NFIL3, TSPAN12, CYB561D2, TPI1, CYP1B1, NDUFS5, COX7A2, LRRC57, ZFP36L1, PSMD4, ACVRL1, UBE2D2, RAB2A, GSDMD, IRF8, CCNG1, DGKZ, RHBDD1, IL1A, KRCC1, H1-10, PDXK, SMIM14, LAS1L, SLC8A1, DNAJB4, ACO1, FMNL3, LARP4, KXD1, H2AZ1, OXR1, LRCH4, COX6C, PLD3, CMBL, ATP5MC2, SPAG8, STXBP5, CCDC107, MDFIC, HILPDA, S100A4, RENBP, RPSA, PCBD2, RNPEPL1, SNX6, ARSD, SULF1, PSMA7, FLOT1, RBBP6, SLC25A6, KIF1B, ATP6V0D1, TLR3, HERPUD1, PGLYRP2, GNS, ENTPD5, MOCS2, NRP1, MTCP1, HIKESHI, MAP1LC3A, SNW1, HSPA13, NDUFB9, WASF2, DDX60, PTPRJ, TGFA, AP3B1, HEXIM2, EEF1A1, TSPAN13, PSMD3, USP14, ADAM8
Column: pnas.2201288119.sd03.xlsx-Sheet1-Unnamed_37

Paper: PMC9171760 (part 3 of 8)
